Source: Rummagene, which extracts columns of genes from supplementary tables. Genes are given as human symbols even where the study used another organism, and not in the table's order.

Genes (80): ACP5, BIRC2, BRCA1, BST1, CA9, CASP4, CD69, CD86, CDKN1B, CFTR, COL1A1, COL1A2, CTSB, CXCL1, CXCL10, CYBB, ENO1, FAS, FBP1, FCGR3A, FN1, GBP1, GLRX, GSTP1, HGF, HLA-A, HLA-B, HLA-C, HLA-F, HS2ST1, HSPA4, HSPB1, ID2, IFNAR2, IGF1, IGFBP1, IRF1, JAK1, LCP2, LDHA, LEP, LYN, MAPK14, MAPK3, MCL1, MDK, MDM2, MET, MMP1, MYB, NT5E, OAS2, PARP1, PCNA, PFKFB2, PGK1, PLA2G2A, PLA2G4A, PLIN2, PPT1, PSMB9, PTPA, RIPK2, RRM2B, SERPINA1, SERPINA3, SIRT1, SOD1, STAT1, STAT3, TAP1, TDP2, TFF3, TFRC, TIMP1, TLR2, TNFRSF10B, TOP1, TUFT1, VIM
Column: pone.0099835.s004.xlsx-Sheet1-Unnamed_1
Caption: regulatory networks with 82 genes, 79 of which were up-regulated and 3 were down-regulated (**Table S3**)  Summary of these82 differentially expressed genes in the TF-regulatory network in gastric cancer tissues. (XLSX)  Click here for additional data file

Genes (2469): A1CF, ABCB7, ABCE1, ABCG2, ABHD10, ABHD13, ABI1, ABRACL, ABRAXAS1, ABRAXAS2, ABT1, ACAA2, ACAP2, ACBD3, ACBD5, ACE2, ACER3, ACLY, ACOT13, ACP5, ACSL4, ACSL5, ACTL6A, ACTN4, ACTR1A, ACTR3, ACTR6, ADA2, ADAM10, ADAMDEC1, ADAR, ADAT1, ADD3, ADGRG7, ADGRL4, ADK, ADNP, ADPGK, ADRM1, ADSL, AEBP2, AGA, AGFG1, AGMAT, AGPAT2, AGPS, AGR3, AHR, AHSA1, AICDA, AIF1, AIG1, AIMP1, AJUBA, AK2, AKR1C3, AKR1C4, ALDH18A1, ALDH9A1, ALG1, ALG11, ALG14, ALG6, ALG8, ALG9, ALKBH1, ALOX5AP, AMD1, ANAPC13, ANGPT2, ANKEF1, ANKRD13C, ANKS4B, ANLN, ANO10, ANP32E, ANPEP, ANTXR1, ANXA1, ANXA13, ANXA2, ANXA3, ANXA4, ANXA5, ANXA6, ANXA7, AP1AR, AP1M2, AP2B1, AP2M1, AP2S1, AP3M1, AP3S1, AP3S2, AP5M1, APAF1, APEX2, APH1A, API5, APLP2, APMAP, APOBEC2, APP, APPBP2, AQP4, AQR, ARCN1, ARF1, ARF3, ARF4, ARFGAP3, ARFIP1, ARHGAP11A, ARHGAP19, ARHGAP5, ARHGDIB, ARID4A, ARK2N, ARL1, ARL13B, ARL2BP, ARL5B, ARL6IP1, ARL6IP5, ARMC1, ARMC8, ARMCX3, ARPC1B, ARPC5, ARPP19, ARRDC3, ARSL, ASAH1, ASB13, ASCC1, ASCC3, ASH2L, ASPN, ATAD1, ATAD2, ATE1, ATF2, ATF6, ATG3, ATG4C, ATG5, ATIC, ATL2, ATP10B, ATP11C, ATP13A3, ATP1A1, ATP1B3, ATP2B1, ATP2C1, ATP4A, ATP4B, ATP5MG, ATP6AP1, ATP6AP2, ATP6V0E1, ATP6V1B2, ATP6V1C1, ATP6V1D, ATP6V1E1, ATPSCKMT, ATXN10, ATXN3, AURKA, AZI2, AZIN1, B3GNT2, B3GNT5, B4GALNT2, B4GALNT3, B4GALT4, B4GALT5, BABAM1, BAK1, BAZ1A, BBS4, BCAP29, BCAP31, BCL2A1, BCL6, BCLAF1, BCLAF3, BET1, BFAR, BGN, BIRC2, BLOC1S2, BLOC1S6, BLZF1, BMI1, BMP10, BOD1, BORCS7, BPHL, BPNT1, BPNT2, BRAP, BRCA1, BRK1, BRMS1L, BST1, BTBD1, BTF3L4, BTN3A1, BTN3A2, BTN3A3, BUB1, BUB3, BZW1, C12orf42, C12orf57, C14orf119, C19orf53, C1GALT1, C1GALT1C1, C1QA, C1QB, C1R, C1S, C1orf162, C21orf91, C2CD5, C3, C3AR1, C4A, C4orf33, C5orf22, C6orf89, C7orf25, CA9, CALCOCO2, CALCRL, CALD1, CALHM5, CALM2, CALML4, CALR, CALU, CAMK2N1, CAND1, CANT1, CANX, CAP1, CAPG, CAPN1, CAPNS1, CAPRIN1, CAPZA1, CAPZA2, CAPZB, CARHSP1, CARMIL1, CASD1, CASP1, CASP4, CASP5, CAST, CBFB, CBR4, CBX5, CCDC117, CCDC126, CCDC25, CCDC47, CCDC59, CCDC6, CCDC89, CCL1, CCL18, CCL19, CCL20, CCNA2, CCNB1, CCNB2, CCNC, CCNG1, CCNQ, CCNT1, CCT2, CCT3, CCT4, CCT5, CCT6A, CD14, CD151, CD163, CD200, CD2BP2, CD3G, CD4, CD44, CD48, CD52, CD53, CD55, CD68, CD69, CD74, CD81, CD86, CD9, CD93, CDC123, CDC20, CDC27, CDC42SE2, CDC50A, CDC5L, CDC6, CDC73, CDCA7, CDH17, CDHR3, CDIPT, CDK16, CDK17, CDK2, CDK2AP1, CDK4, CDKN1B, CDKN3, CDR2, CEACAM1, CEACAM3, CEACAM5, CEACAM6, CEMIP2, CENPF, CEP170, CEP20, CEP55, CEP57, CEP70, CEPT1, CERS2, CERS5, CES2, CFB, CFI, CFL1, CFTR, CHD1L, CHEK1, CHGB, CHI3L1, CHIA, CHMP1B, CHMP2A, CHMP2B, CHMP3, CHMP5, CHN1, CHORDC1, CHTF8, CHUK, CHURC1, CIAO2A, CIB1, CIB2, CISD1, CISD2, CKAP2, CKAP5, CKLF, CKM, CKS2, CLDN1, CLDN12, CLDN2, CLDN4, CLDN7, CLDND1, CLEC4A, CLEC7A, CLIC1, CLIC4, CLINT1, CLRN3, CLSTN1, CMAS, CMC2, CMPK1, CMTM6, CMTR1, CNIH1, CNIH4, CNOT2, CNOT7, CNOT8, CNPY2, CNPY3, COA1, COG2, COG4, COG5, COG6, COIL, COL12A1, COL1A1, COL1A2, COL3A1, COL4A1, COL5A2, COL6A3, COLGALT1, COMMD10, COMMD2, COMMD8, COMMD9, COMT, COP1, COPA, COPB1, COPB2, COPG1, COPS2, COPS4, COPS6, COPS7A, COPZ1, COQ10B, COQ7, CORO1C, COX11, COX14, COX20, CPD, CPNE8, CPPED1, CPSF2, CPSF3, CPSF6, CPVL, CRBN, CRCP, CREB1, CREG1, CRIM1, CRIPT, CRLF3, CRLS1, CRYGB, CRYZ, CSDE1, CSE1L, CSGALNACT2, CSNK1A1, CSNK1G3, CST1, CST11, CSTB, CSTF1, CTCF, CTHRC1, CTNNA1, CTNNB1, CTRL, CTSA, CTSB, CTSC, CTSD, CTSH, CTSK, CTSL, CTSS, CTSZ, CTTNBP2NL, CUL4A, CUL4B, CUL5, CUTA, CWC27, CWF19L1, CXCL1, CXCL10, CXCL13, CXCL16, CXCL8, CXCL9, CXCR4, CXorf38, CYB561A3, CYB5B, CYBB, CYFIP1, CYP51A1, CYRIB, CYSLTR1, DAAM1, DAB2, DAD1, DAP3, DARS1, DARS2, DAZAP2, DBR1, DCAF16, DCAF7, DCBLD1, DCPH1, DCTN4, DCTN5, DCTPP1, DCUN1D1, DCUN1D5, DDAH1, DDC, DDOST, DDX1, DDX10, DDX18, DDX21, DDX27, DDX3X, DDX3Y, DDX47, DDX52, DDX56, DEGS1, DEK, DENND10, DENND2D, DENR, DEPDC1, DEPP1, DERA, DERL1, DHCR7, DHDDS, DHPS, DHX15, DHX9, DIABLO, DIS3, DKC1, DLAT, DLG3, DLGAP5, DNAAF11, DNAAF2, DNAJA1, DNAJA2, DNAJA4, DNAJB1, DNAJB11, DNAJB4, DNAJC10, DNAJC13, DNAJC21, DNAJC3, DNAJC8, DNAJC9, DNASE2, DNER, DNM1L, DNM3, DNPH1, DNTTIP2, DOCK11, DPAGT1, DPH5, DPH6, DPM1, DPP3, DPP4, DPY19L4, DPY30, DPYSL2, DR1, DRAM2, DRD5, DRG1, DSE, DSG3, DSN1, DTL, DTX3L, DUS2, DUSP11, DUSP18, DUSP6, DYM, DYNLL1, DYNLT1, DYNLT3, DZIP3, E2F6, EBP, ECD, ECH1, ECT2, EEA1, EEF1AKMT1, EFNA1, EFTUD2, EIF1AY, EIF2AK2, EIF2B1, EIF2B2, EIF2S1, EIF2S3, EIF3E, EIF3H, EIF3L, EIF3M, EIF4A1, EIF4A3, EIF5B, EIF6, ELF1, ELMO2, ELMOD2, ELOF1, ELOVL1, ELOVL5, ELP2, ELP3, EMC2, EMC4, EML4, EMP2, ENC1, ENO1, ENOPH1, ENOX2, ENTPD1, ENTPD6, EPB41L2, EPCAM, EPCIP, EPRS1, EPS8, EPSTI1, ERAP1, ERBIN, ERG28, ERGIC2, ERGIC3, ERH, ERI1, ERI2, ERI3, ERLIN1, ERO1A, ERP44, ESCO1, ESD, ESF1, ESRP1, ESRRG, ESYT1, ETFA, ETNPPL, ETS2, ETV4, EXO1, EXOC5, EXOC6, EXOSC1, EXOSC2, EXOSC5, EXT1, F11R, F2R, F2RL2, FAABTP, FABP1, FADS1, FADS2, FAF2, FAHD1, FAM111A, FAM111B, FAM114A2, FAM135A, FAM149B1, FAM177A1, FAM50A, FAM76B, FAM91A1, FANCF, FANCI, FAP, FAR2, FARSB, FAS, FASTKD1, FASTKD2, FASTKD5, FBL, FBP1, FBXL3, FBXO28, FBXO32, FBXO34, FBXO5, FBXO7, FCER1G, FCF1, FCGR2A, FCGR3A, FCGRT, FCHO2, FDFT1, FERMT1, FERRY3, FGA, FGD6, FIG4, FIGNL1, FKBP14, FKTN, FLOT1, FLVCR1, FMR1, FN1, FNDC9, FNTA, FPGT, FPR3, FRG1, FTO, FUBP1, FUBP3, FUCA2, FUNDC2, FUT2, FUT3, FYB1, FYTTD1, FZD6, G2E3, G3BP1, G6PC3, GABPA, GABPB2, GALC, GALM, GALNT1, GALNT3, GALNT4, GALP, GANAB, GAPT, GART, GAS2L3, GASK1B, GBA1, GBP1, GBP3, GBP4, GBP7, GCA, GCH1, GCLC, GCNT3, GDA, GDI1, GDI2, GEM, GEMIN5, GEN1, GET1, GFM1, GFPT1, GFUS, GGCT, GGH, GIMAP7, GINS1, GJA1, GJA10, GJB1, GLA, GLCE, GLE1, GLIPR1, GLMP, GLO1, GLOD4, GLRX, GM2A, GMFG, GMPS, GNAI3, GNB1, GNB4, GNE, GNG12, GNL2, GNL3, GNL3L, GNPAT, GNPNAT1, GNPTAB, GNS, GOLGA5, GOLGA7, GOLIM4, GOLPH3L, GOLT1B, GON7, GOSR1, GOT2, GPALPP1, GPBP1, GPC4, GPI, GPN1, GPN3, GPNMB, GPR107, GPR137B, GPR160, GPR173, GPR180, GPR183, GPR52, GPRC5A, GPX2, GPX4, GPX8, GRB2, GREM1, GRINA, GRN, GRPEL2, GSKIP, GSPT1, GSS, GSTM4, GSTP1, GTF2A1, GTF2A2, GTF2B, GTF2E2, GTF2H3, GTF3C3, GTF3C4, GTF3C6, GTPBP10, GTPBP4, GUCY1A1, GUCY1B1, GUCY2C, GZMK, H1-1, H1-2, H1-4, H1-5, H2AB1, H2AC15, H2AC16, H2AC21, H2AC4, H2AC6, H2AC8, H2AZ1, H2BC14, H2BC3, H3C11, H3C2, H3C3, H3C4, H4C13, H4C3, HACD2, HAT1, HAUS4, HAX1, HBP1, HBS1L, HCCS, HCST, HDAC1, HDAC2, HDGF, HDHD3, HEATR1, HEATR5A, HELLS, HEPH, HERC4, HERC6, HEXA, HEXB, HGF, HHLA2, HIGD1A, HKDC1, HLA-A, HLA-B, HLA-C, HLA-DMA, HLA-DMB, HLA-DPA1, HLA-DPB1, HLA-DQA2, HLA-DRA, HLA-E, HLA-F, HLTF, HM13, HMCES, HMG20A, HMGB2, HMGCR, HMGCS1, HMGCS2, HMGN4, HMGXB4, HMMR, HNF4G, HNMT, HNRNPA2B1, HNRNPF, HNRNPH2, HNRNPH3, HNRNPLL, HNRNPR, HNRNPU, HOOK3, HOXD3, HPRT1, HPS3, HS2ST1, HSBP1, HSD17B10, HSD17B11, HSD17B14, HSD17B2, HSD17B4, HSDL2, HSP90AA1, HSP90AB1, HSP90B1, HSPA13, HSPA14, HSPA1A, HSPA1B, HSPA4, HSPA5, HSPA8, HSPB1, HSPH1, HYCC1, HYCC2, IARS2, ICE2, ICOS, ID2, IDE, IDH1, IDH3A, IDH3B, IDH3G, IDI1, IDO1, IDS, IER3IP1, IFI16, IFI30, IFI35, IFI44, IFI44L, IFI6, IFIT1, IFIT2, IFIT3, IFIT5, IFITM1, IFNAR1, IFNAR2, IFNGR1, IFNGR2, IFT20, IFT38, IFT52, IFT88, IGBP1, IGF1, IGFBP1, IGFBP7, IGSF6, IKZF5, IL13RA1, IL1RAP, IL2RG, IL32, IL7, IL7R, ILF2, ILRUN, IMP4, IMPACT, IMPDH2, INHBA, INIP, INTS13, INTS14, INTS7, INTS8, INTS9, IPO11, IPO7, IPO8, IPO9, IQCF1, IQGAP1, IREB2, IRF1, IRF8, IRF9, ISG20L2, ISLR, ITCH, ITFG1, ITGA2, ITGB1, ITGB3BP, ITGB8, JAGN1, JAK1, JKAMP, JOSD1, JPT1, JRKL, KARS1, KBTBD2, KBTBD7, KCNA4, KCNE3, KCNJ16, KCTD10, KCTD20, KCTD3, KDELR1, KDELR2, KDELR3, KDM1A, KDM5B, KDM6A, KDSR, KEAP1, KIF11, KIF13A, KIF18A, KIF20A, KIF20B, KIF21A, KIF2A, KIF5B, KIFAP3, KIFBP, KIN, KLHL23, KLHL8, KLK6, KMT5B, KPNA1, KPNA3, KPNA4, KRABD4, KRAS, KRR1, KRT18, KRT77, KRTAP19-7, KRTAP5-5, KTN1, LACTB2, LAIR1, LAMC2, LAMP1, LAMP2, LAMTOR1, LAMTOR3, LAPTM4A, LAPTM4B, LAPTM5, LARP7, LARS1, LBR, LCLAT1, LCOR, LCP1, LCP2, LDAF1, LDHA, LEF1, LEFTY1, LEP, LEPROTL1, LGALS2, LGALS3BP, LGALS4, LGMN, LGR5, LHFPL2, LIMA1, LIMS1, LIN7C, LINS1, LIPA, LITAF, LLPH, LMAN2, LMAN2L, LMBRD1, LNPK, LNX2, LONRF1, LOX, LPAR6, LPCAT2, LPGAT1, LPXN, LRIF1, LRP10, LRRC1, LRRC3B, LRRC40, LRRC55, LRRC8D, LRRCC1, LSM14A, LSM4, LSM5, LSM8, LSR, LTA4H, LTV1, LUM, LURAP1L, LY6E, LY75, LY96, LYAR, LYN, LYPLA1, LYPLAL1, LYRM1, LYRM4, LYSMD3, LYZ, LZIC, LZTFL1, M6PR, MACC1, MACROH2A1, MAGED2, MAGOH, MAK16, MALL, MALT1, MANBAL, MANEA, MAP1LC3B, MAP2K6, MAP4K5, MAP7D2, MAPK13, MAPK14, MAPK1IP1L, MAPK3, MAPK6, MAPK8, MAPK9, MAPRE1, MARCHF1, MARCHF2, MAT2B, MATR3, MBD4, MBNL1, MBTPS1, MBTPS2, MCL1, MCM5, MCM6, MCTS1, MCU, MDK, MDM2, MEA1, MED14, MED17, MED21, MED31, MED4, MED8, MELK, MEP1A, MET, METAP1, METAP2, METTL13, METTL16, METTL2A, METTL5, MFAP3, MFF, MFN1, MFSD1, MGAT4A, MGAT5, MGLL, MGME1, MGP, MGST2, MGST3, MIB1, MICB, MICU1, MICU2, MIER1, MIER3, MIMS1, MINDY3, MINPP1, MIS18BP1, MISP, MKKS, MLEC, MLF1, MLF2, MLKL, MMAA, MMADHC, MMD, MMGT1, MMP1, MMP12, MMP14, MMP7, MOB1A, MOB1B, MOB4, MORC3, MORC4, MORF4L2, MORN2, MOSMO, MOSPD1, MOSPD2, MPHOSPH9, MPI, MPP1, MPV17, MPZL1, MR1, MRPL1, MRPL18, MRPL2, MRPL22, MRPL24, MRPL3, MRPL30, MRPL37, MRPL42, MRPL45, MRPL46, MRPL47, MRPL50, MRPL51, MRPL58, MRPS10, MRPS12, MRPS14, MRPS15, MRPS28, MRPS33, MRPS34, MRPS35, MRRF, MRS2, MRTO4, MS4A4A, MS4A6A, MSANTD4, MSMO1, MSN, MSR1, MSRB2, MTA2, MTCH2, MTDH, MTERF3, MTF2, MTFR1, MTHFD1, MTHFD2, MTHFS, MTIF2, MTM1, MTMR11, MTMR6, MTNAP1, MTPAP, MTPN, MTRR, MUC13, MUC17, MX1, MXD1, MYB, MYCBPAP, MYLIP, MYNN, MYO1A, MYO1B, MYO1D, MYO1E, MYO6, MYOF, NAA10, NAA15, NAA50, NABP2, NAE1, NAGA, NAGK, NAP1L1, NAPG, NARS2, NAT10, NAXE, NBN, NCAPD2, NCAPG, NCBP1, NCF2, NCK1, NCKAP1L, NCOA3, NCOA4, NCOA7, NDC1, NDFIP1, NDFIP2, NDRG3, NDUFA2, NDUFB11, NDUFC2, NECAP2, NECTIN2, NEDD1, NEDD8, NEDD9, NEK3, NEK7, NELFCD, NELFE, NEMF, NETO2, NEU1, NEU4, NF1, NFATC3, NFS1, NFYB, NGDN, NHEJ1, NIBAN2, NIFK, NIP7, NIPA2, NIPAL2, NIPSNAP2, NIPSNAP3A, NIT1, NIT2, NLGN4Y, NME1, NME2, NMI, NOB1, NOC3L, NOL4L, NOL8, NOL9, NOLC1, NOP58, NPAT, NPC2, NPEPPS, NR1H2, NR5A2, NRAS, NREP, NRIP1, NSF, NSFL1C, NSL1, NSMCE2, NSUN4, NSUN6, NT5C2, NT5E, NUB1, NUBP1, NUDCD1, NUDT12, NUDT21, NUDT3, NUDT5, NUF2, NUP107, NUP133, NUP153, NUP155, NUP37, NUP43, NUP54, NUP58, NUP88, NUP93, NUP98, NUSAP1, NXF1, NXT2, OAS1, OAS2, OAS3, OAT, OAZ1, OBI1, OCIAD2, OGFR, OLFM4, OMD, OR10A2, OR10AD1, OR1D5, OR1E1, OR2B11, OR2L3, OR3A1, OR4X2, OR6B3, OR6V1, OR7G2, ORC3, ORC5, ORMDL2, OS9, OSBPL11, OSBPL2, OSBPL8, OSER1, OSMR, OSTF1, OSTM1, OTUB1, OTULINL, OXNAD1, OXR1, P2RX4, P4HA1, PA2G4, PAICS, PAIP2, PAK1, PAK1IP1, PAK2, PALB2, PALD1, PALMD, PAPOLA, PAPOLG, PAPSS2, PARK7, PARN, PARP1, PARP14, PARP4, PARP9, PATE1, PAX1, PBDC1, PBK, PCID2, PCLAF, PCMT1, PCMTD1, PCMTD2, PCNA, PCNX4, PCYT1A, PDCD1LG2, PDHA2, PDIA6, PDP1, PDSS1, PDZD8, PDZK1IP1, PEA15, PECAM1, PELI1, PEMT, PEPD, PERP, PEX13, PEX2, PFDN5, PFDN6, PFKFB2, PGA3, PGD, PGGT1B, PGK1, PGM2, PGM2L1, PGM3, PGRMC1, PHAF1, PHF6, PI4K2B, PIBF1, PIGA, PIGB, PIGK, PIGT, PIGU, PIGX, PIK3AP1, PIK3C3, PIK3CA, PIK3CB, PIK3IP1, PIK3R1, PILRA, PIP5K1B, PITPNA, PITPNB, PKM, PKP2, PLA2G2A, PLA2G4A, PLA2G7, PLAAT3, PLAAT4, PLAGL2, PLCB3, PLCB4, PLD1, PLD3, PLEK, PLEK2, PLEKHA1, PLEKHF2, PLEKHS1, PLIN2, PLK1, PLOD1, PLOD3, PLP2, PLPP2, PLRG1, PLS1, PLS3, PLSCR1, PLXDC2, PLXNC1, PMEPA1, PMPCB, PNO1, PNPLA8, PNPO, PNPT1, POC1B, POC5, POF1B, POFUT1, POLA1, POLB, POLD3, POLK, POLR1C, POLR1H, POLR2B, POLR2F, POLR2G, POLR2H, POLR2K, POLR3C, POMP, PON2, POR, PPA1, PPFIA1, PPHLN1, PPIB, PPIC, PPIL1, PPIL3, PPIL4, PPIP5K2, PPME1, PPP1CA, PPP1CB, PPP1CC, PPP1R11, PPP1R14D, PPP1R1B, PPP1R7, PPP2CA, PPP2CB, PPP2R1A, PPP2R2A, PPP2R5D, PPP4C, PPP4R1, PPP4R2, PPP6C, PPT1, PRAP1, PRC1, PRCP, PRDX1, PRDX3, PRDX6, PRELID3B, PRIM1, PRIM2, PRKAA1, PRKAG1, PRKCH, PRKCSH, PRKDC, PRKX, PRMT1, PRMT5, PROM1, PRORP, PROS1, PRPF38A, PRPF4, PRPF40A, PRPS1, PRPSAP1, PRPSAP2, PRR11, PRRC1, PRRG1, PRTFDC1, PRXL2A, PSCA, PSEN1, PSMA1, PSMA3, PSMA4, PSMA5, PSMA7, PSMB1, PSMB2, PSMB3, PSMB4, PSMB5, PSMB7, PSMB8, PSMB9, PSMC2, PSMC3, PSMC3IP, PSMC4, PSMD1, PSMD10, PSMD11, PSMD12, PSMD14, PSMD3, PSMD7, PSME1, PSMF1, PTBP1, PTBP3, PTDSS1, PTGDR2, PTPA, PTPN12, PTPN9, PTPRC, PTRH2, PUM1, PUS7, PUS7L, PWP1, PYGB, RAB10, RAB14, RAB18, RAB21, RAB22A, RAB23, RAB25, RAB29, RAB2A, RAB31, RAB43, RAB5IF, RAB7A, RAB8B, RABEP1, RAC2, RACGAP1, RAD21, RAD50, RAD51AP1, RAE1, RAI14, RALB, RALY, RANBP9, RAP1A, RAP1GDS1, RAP2A, RARS1, RARS2, RASGRP1, RASSF4, RASSF9, RAVER2, RB1, RB1CC1, RBBP8, RBIS, RBL1, RBM12, RBM12B, RBM14, RBM22, RBM23, RBM3, RBM39, RBM41, RBM7, RBMS2, RBMXL2, RCBTB1, RCN1, RCN2, RDH10, RDH11, RECQL, REEP3, REEP6, REG4, RFC3, RFWD3, RFX5, RGS1, RGS2, RHBDD2, RHOC, RHOT1, RIDA, RIF1, RIN2, RIOK1, RIOK2, RIOK3, RIPK2, RIT1, RLIM, RNASE6, RND3, RNF111, RNF114, RNF115, RNF130, RNF138, RNF144B, RNF146, RNF170, RNF19A, RNF19B, RNF2, RNF43, RNMT, RNPEP, RO60, ROCK1, ROCK2, RP2, RPA1, RPAP3, RPE, RPF1, RPF2, RPL18, RPL28, RPL30, RPL31, RPL5, RPL8, RPN1, RPN2, RPP14, RPP38, RPRM, RPS19BP1, RPS20, RPS24, RPS27L, RPS29, RPS4Y1, RPS6KA3, RRAS, RRM1, RRM2, RRM2B, RRN3, RRP15, RSL1D1, RSPO3, RSPRY1, RSRC1, RSU1, RTF2, RTRAF, RUVBL1, RUVBL2, RYK, S100A10, SACM1L, SAMD9, SAMHD1, SAMSN1, SAR1A, SAT1, SBNO1, SCAF11, SCCPDH, SCD, SCML1, SCNM1, SCNN1B, SCNN1G, SCOC, SCT, SCYL2, SDAD1, SDCBP, SDHAF3, SDHC, SEC13, SEC22B, SEC23A, SEC23B, SEC23IP, SEC61G, SEC62, SEH1L, SELENOF, SELENOI, SELENOP, SELL, SENP3, SENP6, SEPSECS, SEPTIN10, SEPTIN11, SEPTIN12, SEPTIN7, SERINC1, SERINC3, SERINC5, SERPINA1, SERPINA3, SERPINB1, SERPINB5, SERPINB6, SERPINB8, SERPINB9, SERPINE2, SERPINF1, SERPINH1, SESN3, SET, SETX, SF3B1, SF3B3, SF3B5, SF3B6, SFRP4, SFT2D1, SFT2D2, SFXN1, SGCG, SGMS2, SGPL1, SH3BGRL, SH3BGRL3, SH3KBP1, SHISA5, SHMT2, SHOC2, SIAE, SINHCAF, SIRAL1, SIRT1, SIX3, SKAP2, SKIL, SKP2, SLAMF8, SLC10A5, SLC11A2, SLC12A2, SLC12A8, SLC15A4, SLC16A1, SLC16A4, SLC17A4, SLC17A5, SLC18B1, SLC1A5, SLC20A2, SLC25A1, SLC25A11, SLC25A24, SLC25A32, SLC25A40, SLC25A46, SLC26A2, SLC26A9, SLC27A2, SLC28A3, SLC30A5, SLC30A6, SLC30A7, SLC33A1, SLC35A1, SLC35A4, SLC35A5, SLC35B1, SLC35B3, SLC35C1, SLC35F2, SLC35G5, SLC37A3, SLC38A1, SLC39A1, SLC39A5, SLC39A6, SLC39A7, SLC39A8, SLC3A2, SLC40A1, SLC43A3, SLC44A1, SLC46A3, SLC50A1, SLC52A3, SLC5A1, SLC5A3, SLC5A5, SLC5A6, SLC6A14, SLC6A6, SLC71A1, SLC7A6, SLC7A7, SLC9A6, SLCO2B1, SLPI, SLU7, SMAD2, SMAD5, SMAP1, SMARCA5, SMARCAD1, SMC1A, SMC2, SMC6, SMCHD1, SMG1, SMIM8, SMNDC1, SMU1, SNAP23, SNAPC1, SNRNP40, SNRNP48, SNRPA, SNRPB, SNRPC, SNRPD1, SNRPD3, SNU13, SNUPN, SNW1, SNX10, SNX14, SNX16, SNX2, SNX27, SNX4, SNX6, SNX7, SOD1, SORL1, SORT1, SP1, SPARC, SPAST, SPATS2, SPDL1, SPIN1, SPINT2, SPOP, SPP1, SPRY1, SPSB4, SPTAN1, SPTLC1, SQLE, SRFBP1, SRGN, SRI, SRP54, SRP68, SRP72, SRP9, SRPK1, SRPRB, SRSF1, SRSF3, SSB, SSBP1, SSPN, SSR1, SSX2IP, ST14, ST6GAL1, STAG1, STAG2, STAMBPL1, STARD3NL, STAT1, STAT2, STAT3, STAT6, STAU1, STAU2, STEAP2, STIL, STIP1, STK17A, STK3, STK38, STK38L, STK39, STK4, STOM, STRBP, STT3A, STX17, STX5, STX6, STX7, STXBP3, STYX, SUB1, SUCLA2, SUGT1, SULF1, SULF2, SUMF2, SUMO2, SUPT16H, SUPT20H, SUPT4H1, SUPV3L1, SUV39H2, SUZ12, SWAP70, SYAP1, SYNGR2, SYPL1, SYS1, SYT13, SYT16, SZRD1, TADA1, TAF11, TAF1B, TAF2, TAF5L, TAF7, TAOK3, TAP1, TAP2, TAPBP, TAPBPL, TARS1, TAS2R41, TASOR2, TASP1, TAX1BP1, TBC1D15, TBC1D23, TBCB, TBCCD1, TBCK, TBK1, TBL1XR1, TCEAL9, TCN2, TCP1, TCTN3, TDP1, TDP2, TENT2, TENT4B, TERF2, TERF2IP, TEX10, TFAM, TFB1M, TFCP2, TFDP2, TFF3, TFG, TFPI, TFRC, TGDS, TGFBI, TGFBR1, TGM2, TGS1, THBS2, THEM4, THOC2, THUMPD3, THY1, TIA1, TICAM2, TIGAR, TIGD2, TIMM17A, TIMM23, TIMM50, TIMP1, TIPRL, TLR1, TLR2, TM2D2, TM4SF1, TM4SF18, TM4SF20, TM7SF3, TM9SF1, TM9SF2, TM9SF3, TM9SF4, TMC5, TMCC1, TMCO1, TMED10, TMED2, TMED5, TMED8, TMEM106B, TMEM106C, TMEM117, TMEM123, TMEM126B, TMEM138, TMEM144, TMEM147, TMEM14A, TMEM14C, TMEM156, TMEM165, TMEM170A, TMEM176A, TMEM176B, TMEM184C, TMEM186, TMEM205, TMEM230, TMEM258, TMEM260, TMEM39A, TMEM43, TMEM45A, TMEM45B, TMEM50B, TMEM62, TMEM63A, TMEM68, TMEM69, TMEM71, TMEM87A, TMEM98, TMF1, TMLHE, TMPO, TMPRSS4, TMSB10, TMT1B, TMTC3, TMTC4, TMUB2, TMX1, TMX3, TNFAIP3, TNFRSF10B, TNFSF10, TNFSF15, TNIK, TOMM20L, TOMM34, TOMM40, TOMM70, TOP1, TOP2A, TOPBP1, TOR1A, TOR1AIP2, TOR1B, TOX4, TP53I3, TPD52, TPGS2, TPMT, TPP1, TPR, TPX2, TRA2B, TRAFD1, TRAK2, TRAM1, TRAP1, TRAPPC2, TRAPPC3, TRAPPC4, TRAPPC6B, TRAT1, TRIM21, TRIM22, TRIM28, TRIM31, TRIM37, TRIM38, TRIM5, TRIP10, TRIP4, TRMT112, TRMT1L, TRUB2, TSEN15, TSG101, TSLIG3A, TSN, TSNAX, TSPAN1, TSPAN10, TSPAN13, TSPAN14, TSPAN15, TSPAN3, TSPAN31, TSPAN6, TSPAN8, TSR2, TST, TTC33, TTC39C, TTC5, TTC9C, TTI1, TTK, TTLL13, TUBA1C, TUBA4A, TUBB, TUBGCP4, TUFT1, TWSG1, TXNDC12, TXNDC9, TXNL4B, TYMS, TYROBP, TYW3, UACA, UBA1, UBA3, UBA6, UBD, UBE2A, UBE2D1, UBE2F, UBE2T, UBE2V2, UBE2W, UBE2Z, UBQLN1, UBR1, UBTD2, UBXN2A, UBXN4, UCHL3, UCK2, UEVLD, UFC1, UFD1, UFM1, UGT8, UHMK1, UPF2, UQCRC2, USP1, USP10, USP14, USP16, USP33, USP39, USP4, USP6NL, USP7, USP8, USP9X, USP9Y, USPL1, UTP11, UTP14A, UTP15, UTP23, UTP25, UTP4, UTP6, UTY, UXT, VAMP3, VANGL1, VAPB, VAT1, VBP1, VCAM1, VCAN, VCP, VDAC3, VENTX, VEZT, VIL1, VIM, VIPAS39, VNN1, VOPP1, VPS26A, VPS35, VPS36, VPS41, VPS45, VPS4B, VPS50, VPS72, VRK1, VRK2, VTA1, WARS1, WASHC4, WASHC5, WBP4, WDFY1, WDHD1, WDR1, WDR12, WDR26, WDR36, WDR45B, WDR70, WDR73, WDR74, WDR75, WDR77, WDR89, WIPF1, WNT8B, WWP1, XPNPEP1, XPO1, XPO4, XPO5, XPO6, XPOT, XPR1, XRCC4, XRCC5, XRN2, YAE1, YEATS4, YIF1A, YIPF3, YIPF4, YIPF5, YIPF6, YME1L1, YTHDF3, YWHAB, YWHAH, YWHAZ, ZBTB1, ZBTB33, ZBTB35, ZBTB41, ZC3H15, ZC3H7A, ZC3HAV1L, ZC4H2, ZCCHC17, ZDHHC13, ZDHHC16, ZDHHC20, ZDHHC5, ZDHHC6, ZDHHC9, ZFAND1, ZFR, ZFX, ZFY, ZIC1, ZMPSTE24, ZMYM1, ZMYM2, ZMYND11, ZNF121, ZNF143, ZNF146, ZNF148, ZNF185, ZNF22, ZNF224, ZNF267, ZNF277, ZNF28, ZNF32, ZNF320, ZNF331, ZNF417, ZNF419, ZNF45, ZNF468, ZNF480, ZNF525, ZNF561, ZNF566, ZNF614, ZNF644, ZNF680, ZNF701, ZNF706, ZNF83, ZNF84, ZNFX1, ZNHIT3, ZNHIT6, ZW10, ZWILCH, ZZZ3
Column: pone.0099835.s003.xlsx-Sheet1-Unnamed_1
Caption: of 2546 differentially expressed genes, of which 2422 were up-regulated and 124 were down-regulated (**Table S2**)  Summary of 2546 differentially expressed genes in gastric cancer tissues compared to the distant normal tissues. Gene expression levels in gastric cancer tissues vs. the distant normal tissues were at least 2-fold different with a p-value <0.05.(XLSX)  Click here for additional data file

Genes (15): BRCA1, GLRX, HSPA4, IFNAR2, JAK1, LCP2, LEP, MAPK14, MAPK3, MDM2, PARP1, SIRT1, STAT1, STAT3, TDP2
Column: pone.0099835.s005.xlsx-Sheet1-here_shows_the_95_regulation_modes_formed_by_82_differential_genes_in_TF-gene_regulatory_network
Caption: regulation modes (Figure 3A) and the detailed TF-gene regulation modes information is listed in **Table S4**  The 95 regulation modes formed by 82 differential genes in TF-gene regulatory network. All regulation information was derived from transcriptional regulatory element database (TRED).(XLSX)  Click here for additional data file

Genes (71): ACP5, BIRC2, BRCA1, BST1, CA9, CASP4, CD69, CD86, CDKN1B, CFTR, COL1A1, COL1A2, CTSB, CXCL1, CXCL10, CYBB, ENO1, FAS, FBP1, FCGR3A, FN1, GBP1, GSTP1, HGF, HLA-A, HLA-B, HLA-C, HLA-F, HS2ST1, HSPB1, ID2, IGF1, IGFBP1, IRF1, JAK1, LDHA, LEP, LYN, MAPK14, MCL1, MDK, MET, MMP1, MYB, NT5E, OAS2, PCNA, PFKFB2, PGK1, PLA2G2A, PLA2G4A, PLIN2, PPT1, PSMB9, PTPA, RIPK2, RRM2B, SERPINA1, SERPINA3, SOD1, STAT1, STAT3, TAP1, TFF3, TFRC, TIMP1, TLR2, TNFRSF10B, TOP1, TUFT1, VIM
Column: pone.0099835.s005.xlsx-Sheet1-Unnamed_1

Paper: PMC4057318
